Gene lists read by software from the paper's tables and supplementary files (Rummagene). Names were converted to human gene symbols, whatever the organism studied; row order is not kept.

Genes (5): MAPK3 MAP3K5 MAP3K9 PDK1 RPS6KA5
Column: oncotarget-08-53387.nxml--Kinase
Caption: By screening a large in-house compound database, APIO-EE-9 was identified (Figure **1**)  Kinase docking results indicate that Aurora A and B are potential targets of APIO-EE-9PIM1AKT2EGFR (L858R)RSK2 (CTD)RSK2 (NTD)GSK3βAKT1ERK2CHK1

Genes (7): MAP2K2 EGFR MAPK8 MAP2K1 ALK RPS6KA1 CHEK2
Column: oncotarget-08-53387.nxml--Kinase_1

Genes (5): CHEK1 AKT1 PIM1 MAPK1 AKT2
Column: oncotarget-08-53387.nxml--Kinase_2

Paper: PMC5581118
